Source: Rummagene, which extracts columns of genes from supplementary tables. Genes are given as human symbols even where the study used another organism, and not in the table's order.

Genes (6): PRKCG, ATXN7, TWNK, CACNA1A, ATXN1, ATXN10
Column: ACN3-13-36-s001.docx-0-Unnamed_0

Paper: PMC12790167
